Gene lists read by software from the paper's tables and supplementary files (Rummagene). Names were converted to human gene symbols, whatever the organism studied; row order is not kept.

Genes (10): ACTB, CGA, FN1, H4C8, LOXL2, NSUN2, PPARG, TGFA, TGFB1, TNC
Column: mmr-19-04-2999.nxml--Gene_symbol
Caption: a total of 212 lncRNAs with 368 target mRNAs (rs>0.9; P<0.05) exhibited significant correlations (**Table IV**)  Top 20 significantly co-expressed lncRNAs and targeted mRNAsFAM221ARASGRP3CPPED1C3C5AR2NCCRP1PDE4CADGRG2C6orf132AASSTRIM6MLXIPLPRICKLE1INMTFGFR2

Genes (20): CCRL2, CGA, CREG2, CSMD2, DMKN, DPPA2, EHF, FAP, FOS, FOSB, GGT5, HTR2C, NPY1R, PCK1, PTN, SEPTIN14, SPINK6, TNS1, TSPAN8, USH1C
Column: mmr-19-04-2999.nxml--A_Downregulated; mmr-19-04-2999.nxml--Unnamed_1

Genes (15): AASS, ADGRG2, C3, C5AR2, C6orf132, CPPED1, FAM221A, FGFR2, INMT, MLXIPL, NCCRP1, PDE4C, PRICKLE1, RASGRP3, TRIM6
Column: mmr-19-04-2999.nxml--Target_gene; mmr-19-04-2999.nxml--Gene_name

Paper: PMC6423554
